Paper: PMC5946703
Gene lists read by software from the paper's tables and supplementary files (Rummagene). Names were converted to human gene symbols, whatever the organism studied; row order is not kept.

Column: main.nxml--Unnamed_0
Genes (6): ST6GALNAC4, ERMAP, BLOC1S3, EPHX2, STH, THBS1
